Paper: PMC11093039
Gene lists read by software from the paper's tables and supplementary files (Rummagene). Names were converted to human gene symbols, whatever the organism studied; row order is not kept.

Column: KONI_A_2352179_SM6713.docx-0-Primer
Genes (6): HLA-DRA VEGFA MRC1 CD163 ARG1 CD86
